Source: Rummagene, which extracts columns of genes from supplementary tables. Genes are given as human symbols even where the study used another organism, and not in the table's order.

Genes (6): BCL2 GAPDH HMOX1 IL4 IL6 SOD3
Column: srep27260.nxml--Gene
Caption: site and primers were designed using Primer 3.0 software (primer sequences are shown in **Table 1**)  Primer Sequences for Real-time Polymerase Chain ReactionIL-1βReverseIL-4IL-6IFN-γBcl-2BaxCaspase-3HO-1EC-SODGAPDH

Paper: PMC4890117
